Paper: PMC10205030
Source: Rummagene, which extracts columns of genes from supplementary tables. Genes are given as human symbols even where the study used another organism, and not in the table's order.

Column: 12859_2023_Article_5342.nxml--Searched_Terms
Caption: other tools were able to return Entrez IDs for only 6 out of the 1**2**  Comparison of gene name converting efficiency*CCR2FOXP3CCL2CCL3IL-6IL10TNF-αCOX-2STAT3NF-κBPD1PD-L1
Genes (9): STAT3, PTGS2, IL6, CD274, CCL3, CCR2, IL10, CCL2, FOXP3
